Paper: PMC11399862
Source: Rummagene, which extracts columns of genes from supplementary tables. Genes are given as human symbols even where the study used another organism, and not in the table's order.

Column: jgo-15-04-1723.nxml-Table_1-Outcome; jgo-15-04-1723.nxml-Table_2-Outcome
Genes (38): RAP1GAP2, ENO1, LYZ, CCNA2, ACTN4, EIF2AK2, AP2B1, BCAS1, CDC42BPA, PYGB, STAT1, ITGB1, RALB, HSPA1B, MCM6, MYH11, SPATS2L, PSMD1, MVP, BRCA2, INF2, SCD5, SEC14L2, KIF23, PSEN1, ALB, TMOD3, PALLD, CORO1C, ATP8A1, LCP1, KIF13B, ACTR3, XPO1, CAP1, SLC25A12, ECI2, PML
